Paper: PMC4310010
Source: Rummagene, which extracts columns of genes from supplementary tables. Genes are given as human symbols even where the study used another organism, and not in the table's order.

Column: main.nxml--Gene
Caption: JHU group identified 6 genes with mutations in more than 4% of their study (**Table 2**)  Frequency of selected genes recurrently mutated in 4 major sequencing studies to datep53CDKN2ACASP8FAT1NOTCH1HRASPIK3CAMLL2FBXW7
Genes (7): CASP8, CDKN2A, FAT1, FBXW7, HRAS, NOTCH1, PIK3CA
